Paper: PMC3372525
Source: Rummagene, which extracts columns of genes from supplementary tables. Genes are given as human symbols even where the study used another organism, and not in the table's order.

Column: pone.0038595.s003.xls-Sheet1-protein; pone.0038595.s002.xls-Sheet1-protein
Caption: multiple regression method applied to a single column (Y465 of AMHR2; full result in **Table S2**)  Longevity-selected positions of the protein domains shown in Table S1. (XLS)  Click here for additional data file
Genes (113): ABCA6, AFP, ALOX15, AMHR2, ANGPTL3, ARHGEF16, ARHGEF6, ATM, ATR, BHMT2, BRCA1, BTD, C1R, CD200, CD83, CD93, CDCP1, CDON, CFD, CFTR, CLCA1, CP, CR2, CTPS2, CUBN, DCHS1, EMB, EMID1, ERP27, F11, F8, FAT2, FRAS1, FREM1, GALNT5, GDPD1, HEPHL1, IFNAR1, IL12RB1, IL31RA, IL33R, IL6ST, IQGAP1, ISG20L2, JAK1, KIF18B, KIF20B, KIF22, KIRREL2, KIT, KLK6, LAMA2, LAMA3, LETMD1, LGTN, LIFR, LIPG, LRIT2, LTF, MAPK13, MCF2, MELTF, MST1R, MTMR12, MTTP, MYO18A, MYO5C, MYO7B, NIN, NLRP12, NLRP14, NTN5, OBSCN, ORC1, PARP14, PBK, PDCD11, PDCD1LG2, PGBD1, PKD1L1, PLA2G4A, PLXNA2, PP2D1, PRKDC, PRLR, PRSS12, PTPRC, RASSF6, RECQL4, RIPK1, ROS1, RPGRIP1, RPS6KA6, SATL1, SEMA4B, SHBG, SHROOM1, SNX25, SPINK5, STK31, STRADB, SVEP1, SYPL1, TECTA, TFPI2, TGFBRAP1, TLCD4, TRIM25, TRIM26, TYK2, USH2A, USP48, ZNF541
